Paper: PMC5458174
Gene lists read by software from the paper's tables and supplementary files (Rummagene). Names were converted to human gene symbols, whatever the organism studied; row order is not kept.

Column: oncotarget-08-30870-s002.xlsx-Sheet1-Gene_names
Caption: it associates with many nucleolar proteins, including Nucleophosmin, Fibrillarin and Nucleolin (Figure 5C and **Supplementary Table 1**)
Genes (92): RPS8, PRPF8, LMNB1, RPL3, HNRNPM, DDX17, RPL11, SNRNP200, CLTC, H4C1, RPL18A, RPL28, RPS9, SMC1A, RPS19, NUCLEOLIN, PDCD11, DDX5, NKRF, DDX27, RPL7A, DNAJC2, ZC3H15, SF3B1, HSPA8, FBL, RBM10, RPL15, SF3B2, SRSF1, RPL10A, DHX30, HSPA1A, HNRNPH1, EFTUD2, NOP56, UGGT1, PARP1, MATR3, RPL19, RPL5, HSPA14, RPS18, XRCC5, DDX21, RSL1D1, COPA, HNRNPC, SUPT16H, PHB2, RPL4, IGF2BP1, NONO, RBM28, RPS3, PRPF19, RPS13, RPL10, RRP1B, RPL7, CHD4, DRG1, DHX9, NOC2L, RPS6, RPS11, ILF3, NAT10, RPL23A, DDX18, GNL3, PRMT5, DHX15, HNRNPA2B1, HNRNPU, RPS7, RPL8, RPL14, RPL27, PRKDC, MYBBP1A, SMARCA5, GTPBP4, VIM, RPS3A, NPM1, NOP2, EXOSC10, RPL35A, RPS4X, RPS16, HSPA9
